Paper: PMC11301337
Gene lists read by software from the paper's tables and supplementary files (Rummagene). Names were converted to human gene symbols, whatever the organism studied; row order is not kept.

Column: Table_1.xlsx-Table_S2-Table_S2_The_quantification_results_of_PRM_assay_of_selected_proteins_in_different_groups
Genes (7): ALB, CACNA2D2, CAMK1, CGA, GNAO1, LHB, SLC27A1

Column: Table_1.xlsx-Table_S10-Table_S10_The_biomarkers_selected_by_DIABLO_framework_in_the_proteome_and_transcriptome_data
Genes (197): AACS, ABCD2, ABR, ACAT2, ACSL1, ADAM11, AGAP3, AGPAT1, AHSG, AP1S1, APP, ARF3, ARL6, ARL6IP4, ARL6IP6, ARPC5L, ATP1B3, ATP5PB, ATP5PD, BANP, BIRC6, BZW2, C1QBP, CALY, CAPZA2, CCDC91, CCT2, CCT3, CD81, CFAP20, CFL1, CIAO2A, CITED1, CLDN9, CLPP, CMPK1, CNEP1R1, CNRIP1, COL28A1, COL5A2, COMMD6, COP1, COPRS, COPS2, CREB1, CRMP1, CSTF2, CTBP1, CTNNA1, CUL7, DDX19A, DDX42, DES, DHX29, DPF2, DPY19L1, DYNC1I1, EFEMP1, EIF1B, EIF4G1, EIPR1, EML2, ENPP6, EPHA10, EPN2, ESRP1, ETNK1, FABP3, FAM91A1, FBXO21, FBXW8, FMO5, FTH1, FTO, GABRB1, GANC, GAPDH, GATAD2B, GCAT, GLRX, GLTP, GMDS, GNB2, GPR107, GTF2E2, HMGN5, HNRNPLL, HSD17B11, HSP90AB1, HSPA8, HSPA9, HSPD1, HYPK, IMMT, IMPDH2, INPP5D, IPO5, IRAK2, IRF6, ISYNA1, KAT2A, KIT, L1CAM, LNPEP, LRSAM1, LUZP2, MAPK8IP1, MATR3, MBOAT7, MDH1, MELTF, MPHOSPH8, MPRIP, MRPL44, MRPL49, MRPS5, MSMO1, MSRA, MTA2, MYB, NAT10, NAXE, NCBP2, NEDD9, NEIL2, NFIA, NRG2, NUDT16, NXF1, OAT, OCIAD1, OXR1, PCNA, PCSK1, PCSK5, PDCD4, PEX13, PFDN6, PIN1, PIP4K2A, PLOD1, PODN, POLE4, PPA1, PPM1H, PPP1R42, PRDX5, PRICKLE2, PRKCZ, PRPS1, PRRC2A, PSMA7, PSMC3, RBBP7, RBM12B, RBM17, RBM27, RBM8A, RPS14, RPS18, RRS1, SCAI, SEC61A1, SF3B5, SLMAP, SLX9, SMG6, SMPD3, SMYD5, SNRPA1, SNX2, SPAG9, SPEM1, SPOCK1, SPON1, SPTB, ST14, ST3GAL3, STX6, SYNCRIP, SYPL1, TAPBPL, TENT5A, TJP2, TMEM164, TMOD2, TNR, TPRKB, TPT1, TRAPPC12, TSPAN12, TUBB, VMA12, VMA22, VPS16, WASHC5, ZNF777

Column: Table_1.xlsx-Table_S15-Unnamed_7
Genes (16): ABCD2, ACAT2, ARF3, ATP1B3, CALY, GABRB1, INPP5D, IRAK2, KAT2A, KIT, NRG2, NUDT16, PRICKLE2, PRPS1, ST14, ST3GAL3
